Gene lists read by software from the paper's tables and supplementary files (Rummagene). Names were converted to human gene symbols, whatever the organism studied; row order is not kept.

Genes (19): RPS13 RPS19 RPS18 RPS5 RPS16 RPS28 RPS25 RPS27 RPS24 RPS26 FAU RPS21 RPS15 RPS29 PSMD1 HTR1E RPS20 RPS17 RPS23
Column: pone.0310803.s002.pdf-0-

Genes (15): RPS20 PSMD1 RPS21 RPS23 RPS18 RPS5 RPS15 RPS25 RPS26 RPS27 RPS16 RPS24 RPS19 RPS17 RPS13
Column: pone.0310803.s002.pdf-3-

Paper: PMC11563373
